Paper: PMC7462980
Source: Rummagene, which extracts columns of genes from supplementary tables. Genes are given as human symbols even where the study used another organism, and not in the table's order.

Column: 41420_2020_Article_312.nxml--Name
Caption: real-time PCR system (ThermoFisher Scientific). Primers used in current study are listed in Table **1**  List of SYBR green primers used in current studyAP2LEPOCONALPRUNX2β-actin
Genes (5): BGLAP LEP SPARC GTF3A RUNX2

Column: 41420_2020_312_MOESM8_ESM.xlsx-Sheet1-Unnamed_16
Caption: In addition, we performed global proteomic analysis using **2**  Supplementary Table 1
Genes (2269): ZBED11 NID1 HVCN1 SLC29A1 IRX4 C2CD2L PTGFRN ISLR SLC25A37 ZNF610 SLC46A3 LAMC1 PGBD1 DIRAS3 KRT71 PHF12 ERLIN2 PDCD1LG2 F11R RAB6B PIANP CDK15 LCE2A CMTM7 TMEM177 ITGAX ZNF135 DRC12 TMTC1 LAMC2 MUC5AC ZFC3H1 PRSS56 GPX3 MAFB YOD1 WEE2 SPATA9 ONECUT2 MUCL1 MOCS3 SCIN PDGFA COL14A1 SARDH CEP170 GSTM2 MYB FNDC10 AARD MAEA LCP1 LIMS2 ABI3BP SMURF2 RERGL DNER CHADL SZT2 FNBP1L KRTAP6-2 ECM2 SMG1 DOCK9 JMJD7-PLA2G4B FZD10 H3C2 S100A2 RCAN2 ZNF385C OR51I2 TENM2 CHRNA10 B3GALNT1 PDK1 GRB2 GLDC VEGFA MICA HYAL3 NAA16 MNS1 ARMC9 NFXL1 TMEM191B ENTREP2 ASGR1 FCRLB KLRC4 IL18RAP MED29 KRTAP10-9 ZNF423 GLIS3 MRPS16 PTPRC UCHL1 NSMCE3 PSAP OOSP1 ACADVL CDC45 MAN1A2 HLA-DPB1 KANK3 TOR1AIP1 ZNF880 CD300E PCDHB11 MYO5A RPS6 TTF2 EFEMP1 CACNG7 CIDEA MACIR ATOH7 A4GNT CNDP1 SLC4A9 TNFRSF25 OR51A7 LEPROT SLC5A4 ANKDD1A BLZF1 ZDHHC11 H3C10 CTNND2 QSOX1 TIPARP KRTAP10-4 EPC1 EFCAB3 ANXA9 EPAS1 BMS1 TMEM201 PLEKHG3 OR2A7 IFIH1 TMEM154 F12 FMO3 CCDC120 CCDC9B OSBPL6 SH2D1A C1S NPEPL1 RELN LRP2 CHP2 SCARB1 CLSPN SNRPC MAGEE1 XRCC3 RGS2 JCAD ABHD17C CNST SPRY4 ACOX3 VIT FRRS1L PPARGC1A PIK3C2B CLXN CNTN3 VMO1 ARHGAP29 MPP1 ATP1B1 IL15RA ZEB1 IGLL1 HYKK SUSD2 ARID3B PIEZO1 CLDN25 LAG3 IFI35 SRCIN1 ANKH RENBP TBL1X RFTN2 ARHGAP22 POFUT1 LIF TNIP3 SLC7A5 NAV1 VAV1 H3C15 PLPPR4 CCL3L3 ABL1 ZNF667 CIRBP KRTAP19-2 PAMR1 LRRC15 SLC14A1 ZNF287 CALML4 PCDHB4 GGT5 EBPL ATP8A2 ENO2 GABARAPL1 IBA57 GNG4 FDPS DIPK1B AAK1 LCLAT1 SFRP4 TLE6 SIKE1 KCTD5 KLF5 NBPF10 PIGG RGS7 LMOD1 STARD4 LEPROTL1 TAFA5 CCL7 SETBP1 LRRC8C SEMA7A DDIT4L LRIT1 TPRG1 AFF1 MRAP2 FAM107B ZNF502 SDCBP2 KCNIP3 ELOVL4 AIF1L KRT14 DDIT4 WNK4 B3GNT4 FBXO6 ARNT2 RHBDL2 S100B GHSR KRT17 ACSL1 NPHP3 SGSM2 LOXL3 TGIF2LY NBPF3 COPE VSTM4 OR2T27 PTPN3 HDAC5 MTMR8 JPH4 POTED TSTD3P PNMA8A NIBAN1 CEBPG KNL1 HEATR1 GRHL1 FAM117A HLA-A CDH8 FGD2 ARHGEF5 SGIP1 ITGA3 EPB41L4B PTGER2 TRAK2 BCAR1 BRCA2 SHISAL1 KIAA1614 PCDHB15 RAC2 ZNF214 PNPLA3 HHAT C21orf58 LSM14B CCDC149 NEDD4L TAMALIN LOX IFITM1 GALNT12 NTSR1 PYCARD H2AC16 HLA-DRA CLGN MPP4 RSAD2 LRPPRC PCSK5 RETREG1 PCYOX1L PKIA CPSF4L ATG16L2 MGAT5 LOXL2 PRDM2 ABLIM2 CBLN4 LUM COXFA4L3 CLCN6 FMN2 NMNAT2 TXLNB DENND2D CLIP4 ALDH1L2 GSTM3 TLR4 THBS1 PTER CHAC1 TESK2 RRAGD HAND1 PRKAG2 TJP2 LY6E MAPRE2 GNGT2 FGD5 ADAMTS6 RRP15 SLC22A4 ARAP3 GMPPB HERC5 PTGER1 SLC27A3 ZCCHC18 CLEC3B SOD3 KRT80 RANBP3L CLDN6 OR10H2 NBPF8 TPRG1L ZNF558 SVEP1 MACF1 HDAC10 CACNA1B GIMAP6 TPCN2 NTNG1 ADAD2 LHX6 IL7R ARHGAP28 KMT5C SEC14L1 LIN7A RIIAD1 ASPH CALY PPIL6 ANXA10 ARHGEF15 SPG7 STXBP6 GOLGA7B FEZ1 GLI1 TNFAIP6 PAG1 LOC441239 ADAM21 ITGA6 CCDC68 ZBED2 ABLIM1 UHRF2 ACSS1 SMCHD1 KCNH8 ZNF10 ZNF503 PLXNA4 WNT1 IDUA SLC14A2 GLP2R HEY1 MICOS10-NBL1 SPOCK1 CPNE1 ADGRG6 LACTB2 TMEM129 FUT1 SOX13 VANGL1 ARID5A KIAA0408 BCHE CFAP46 ZNF671 MIPOL1 FILIP1L LETM2 PSAT1 KCNK4 GREM2 ANTXR1 ALPL EFNB2 CD163L1 MOK MYOM1 ITGA5 SYNM ZNF91 MTCL3 EGR1 SMOC1 IQGAP3 PRY2 ST18 CDHR3 IDI1 SSX2IP RTP4 PROS1 GAS2L2 HTT ENTPD3 PPP2R2B SULF1 TSPAN32 ZNF577 RARRES1 IGF1 CHST7 ANKRD1 ATAD2 CFB BDH2 USP32 ARHGAP26 ZGRF1 RAB33B TCP10L PSMD2 TMEM40 SLC25A4 ASPN GYPC MST1R MAN2B2 FDXR OAS1 RBBP9 STAT5A GABRA3 SYNGAP1 COL18A1 GPR68 CCDC144A ZNF428 S100A1 TLDC2 VWCE CLMB DDX10 CCDC150 HLTF FAM131B RPL21 PRMT2IP RIGI PPP1R3E IL20RB SLITRK4 PATE1 CCL2 LRRC32 ID4 CDH10 SSU72 NTRK3 ACOT4 SESN2 CELSR3 BST1 FBXO44 KDM4C NECTIN4 ZSCAN18 SETD6 SH3KBP1 ADGRG1 TBC1D19 HYPK PHF20L1 EVC2 CT47A11 BEND6 C1QTNF3 TTC39A NUDT4 BDKRB2 CTHRC1 PTGS1 KIF14 SACK1G PRICKLE1 GHRHR GNRH1 ABHD10 NDUFA6 SLC5A1 UMODL1 ISLR2 SLC45A2 CD247 DIAPH1 LRTM3 TMEM255B PRKCE NDRG1 LIN28B SMIM20 UTY LRRFIP2 WNK1 ARHGAP27 CDC40 FAAP20 FAT2 INPP5D LTBP4 NRGN C11orf96 BRINP1 ZP3 OLFML2A KLB AGT RAB28 CDCA2 GPR4 KCNG1 SYNPO PBX4 RADIL TMEM26 KCNK9 OR9Q1 C2CD2 CNTNAP3 FNIP2 EXOC6 XAF1 EVI5L SYT12 PPP1R1A VAV3 WASHC2C PLIN2 ACOXL TMOD3 OR10H1 ENO1 FAM241A PROM2 PECAM1 CDHR4 TRO PKN2 MUC3A REC8 TMEM240 LYPD6 OR2M3 RFPL4AL1 ACTG2 SAT1 SEMA3A SMAD9 IRAG1 JUND GYG2 MME HDAC9 TMEM125 OXTR ARPC5 FZD1 FREM2 CABIN1 SYTL3 VLDLR TRHDE ZBTB38 MSANTD3 AP1S3 SERINC4 TLE4 OSTM1 CDH12 PHYHIPL CENPL STYXL1 TNS1 ADRA2C LIPC PCDHB2 NEURL1 CELA3A TRIM61 RORA CKB RASGRP3 DMBT1 LGSN SH2B1 PLAT SPRR3 SPINT2 FTMT EFHD2 HOXB13 NGEF AIFM2 ICA1 RPRD1A FBXO41 CCRL2 CASP1 CILP2 HSBP1L1 REST COL17A1 FBXL16 FDFT1 TRAM1 NBPF9 STOX2 TMOD1 RDH5 SPINK2 AREG CPA3 ADAM8 PTPN22 LARGE1 TM4SF4 OR2T6 OR2A25 SHC3 COL12A1 DCLK1 PGK1 SIGIRR EVC CEP350 EFCAB6 HM13 SLC17A9 ZCCHC14 VSNL1 MN1 STK38L CATSPERZ RIMS2 CDK11A TERF1 CYP1B1 SPTA1 STX19 ADAM19 EPHX4 CD33 TTLL4 UGT1A6 FAM184A TNFRSF11B PPARD PRR5 ZNF439 GPR63 ARHGAP11B HOXD1 KRTAP21-2 IPMK KLHL32 CHST6 SLC40A1 MC3R CTH ITPR2 MROH8 NRSN1 ATG13 CAND1 TSC22D3 YWHAZ KRTAP2-3 GJD3 PCDH7 EID3 LMF1 TXLNG ZNF365 NPFFR2 FADS2 AEBP1 LMNTD2 MFAP4 BLID RASSF2 GREB1 KIRREL3 IER5 SLC7A14 CATSPER1 SEMA6C FAM20A COL6A5 NCEH1 C14orf132 DYNC1H1 NDNF PAPOLA PLPP7 LRFN5 STEAP3 NR4A1 SERPINB2 INMT LRATD2 TET2 CLEC2D SORCS1 BEST3 ZFP36 GIMAP2 LAMB3 TSPAN8 RNASE12 CRIM1 ANXA3 STIM2 SLC35E2B SPAG9 BCLAF1 TGFB3 DOK6 TADA2B PHF10 PRPF40A CXCL6 GATA6 HERC6 GGTLC1 DDRGK1 KPRP TRPC6 CPT1A CYBA ZNF583 XG ZNF268 TCL1A SLC34A2 AFAP1L1 MSL3 RAD51AP2 CD302 TCIM OPHN1 STX7 REEP6 PATJ FOLR2 MAGEA1 GPR17 NANOS3 ATP11C MUC2 TSSK6 MYZAP VEPH1 PSPH AMPH EDA ATMIN HENMT1 NANOS1 ZMYND12 OAS2 EMX2 IL6 KIF21B DIAPH3 BRICD5 ANGPTL4 PPP1R13B GBA3 CHRDL1 ASPRV1 AKAP12 FOSB SLC6A9 NR4A2 CCNB3 MGAT5B MEIOB CCL19 KYNU BICDL1 CCK PCDHB5 CXXC5 BTN2A1 MTFP1 BAALC C18orf32 THBS4 SBK1 OR2C3 GPT2 FAM167A HTR1F TARDBP MAFK GTF2IRD2B BACH2 OGA OR1E1 GLYAT BMPER TTC24 REEP4 ADGRL3 FKBP1B HOXD3 SLITRK6 TAS2R9 RNPEP FIBIN CHRNB3 EPHB2 MVD LYSMD3 IL17REL FRAS1 FLVCR2 SPATA1 CLDN11 TGFBR2 OR7G2 NXPH4 PLEK2 TSBP1 PIP5K1B CD59 ZDHHC14 CRABP2 CXCL8 MCTS2 LRRN4CL CSRP3 GPATCH3 RNF175 SLC20A1 B3GNT6 FYN LDB2 CATSPERQ TMEM176B PCNX1 B4GALNT1 CDH26 POU3F2 MID1 SELENOV RNF212 SALL2 FGF3 CDH13 SLC7A7 EPB41L1 RNF152 MATN3 PTGER3 CEACAM21 IER5L GASK1B HS2ST1 AXIN2 RLBP1 SERPINF1 NOL4L LGI4 GRIA3 MPZL3 PPP1R16A PPP1R12B ZMAT4 ZFP82 ANO2 WNT11 KCNMA1 ID1 GRIA4 RUFY2 MYOZ3 RPA4 TMEM266 XDH NRXN1 DHCR24 PKD1L2 CENPT GMFG CCDC74B CSDC2 FOS GAP43 SFTA2 GRIN2A AK4 OASL APBA1 ITGAM CYB5R2 LNPK VSTM1 SLC4A7 MSX1 CCDC171 TCAF1 ADGB CNIH2 GLIS2 FANCI RBPJ CDH2 ANKRD11 TNNC1 ZNF696 FAT3 KCND1 CCNDBP1 SPHKAP THBS2 NCR3LG1 MALL SMIM43 BPI MTR SYNGR2 PIEZO2 RP1L1 ADGRG5 MDH1B ANTXR2 LGALS9C SLC44A5 RGL3 CD70 GRAMD1B ZNF595 BRIP1 FHDC1 PRR20B IFIT3 CPLX3 IL17A DBF4 PCDHB8 OR1A1 CPED1 KCNJ14 SHMT2 PLCE1 ATXN2 TRIOBP PCDH10 OBSCN COL26A1 PTGES PENK UCMA CBFA2T2 KIF26B INO80D OR10A5 TAS1R3 OTOA BANK1 KLF12 GPR3 CDCA8 NLRP3 UBB MFAP5 LPIN1 SSX1 ZBTB20 LBH MAP7 TMEM140 ECH1 IFI44 TOP1 C8orf89 LCAT PLSCR4 TRIM47 SLC45A3 PDK2 SOX4 HAUS6 PLCB1 ESCO2 ZMYND8 LHFPL3 ADAMTS10 RUNX3 PDE1B CDYL2 ST8SIA3 PYDC1 ELOVL6 IL32 PLEKHG4 LAMA2 MCTP2 TNFRSF1B C6orf89 LSP1 DCDC2 TTC28 ANKRD12 DBT CYRIA OR5T2 LRR1 LDLR STUM C1orf198 SOX5 KCTD4 CYP2R1 RHBDF2 GPRC5B SYNGR1 SULT2B1 TTC23L FAM89A GRPR TCF15 PARP1 POTEM CYP51A1 ABCA2 PRRX2 LBR ALG1 BMP2 CRISPLD2 IFRD1 DDIT3 LAMA1 LOC647264 AOX1 LRRC3B PTPRF MUC8 SLC12A8 ZNF501 RALGPS2 TAFA4 PLSCR1 SCN2B EIF3C RASD1 LCK NUDT7 ANAPC1 UBE2J2 AGAP9 MYLIP OR8H3 DNAH2 SLC6A4 CNOT1 ELOVL3 C2 NMU CA6 ZNF572 ODAD1 ABCB5 RIPK3 CASP12 EXTL1 REG1B MMS22L GGTA1 MVK STIL MAP4 RNPC3 ADAM23 TNFSF10 CTSH MCOLN3 GBE1 RASAL2 MS4A7 ZNF90 CIMAP1B NTM POLE CIMIP7 SAMTOR RPS4X CCDC170 DHCR7 PHLDA2 HACD4 OR10T2 CLDN16 HP1BP3 CADM1 MXD1 TMEM200C LINC02210-CRHR1 GYPE PLA2G2D SYCE2 PHF8 PTGIS OSBP2 BCAR3 SH3BGRL2 HNRNPA3 REDIC1 RHBG GDF6 APBB1IP ACSM6 OR8H2 RSPO3 TSPAN10 KATNAL2 GALNT1 ASAP3 PIP TNNT1 TRIM45 ZNF780B MRTFB ATP8B1 HAS2 IFI44L CH25H MYSM1 MYO1B ADORA2B OLFM3 CDK10 PLCL1 UST EFNA5 ZNF772 TESPA1 SLC9A9 PRUNE2 TLE1 SPOCK3 CXCL16 NAT8 EPDR1 ACKR3 LHPP CMPK2 DCUN1D2 NANOS2 CCDC110 TSPAN15 GAS1 RIMS3 GMPR DOCK4 CUL9 PDE7A CLCNKB BCOR UTP23 DOCK8 MRFAP1L1 TRAPPC6A SDF4 GPR155 RASSF9 LRP1B CLEC6A PADI1 FILIP1 ADA2 TPR IL17B STXBP2 F8 NUP42 BMP6 SDE2 CCBE1 CDH18 CAVIN2 WWC1 CDH3 HTR2A LMTK3 ARHGEF28 C11orf86 SMPD3 LTO1 HTR3D MRO SLC26A3 STAT1 EEPD1 BTBD16 FOXE1 THSD4 CYP24A1 EML6 USP18 BNIPL CBX3 UBE2T KLF2 REEP2 VCAM1 WDR62 EPGN DEPDC1 MAGEA6 GSTM5 CD300LG TROAP OR4D10 TUBE1 DCAF4L2 CLDN23 PIH1D2 IGF2 CRYGN ASB16 NABP1 MACROD2 TMEM130 GLYATL1 ACAT2 BLOC1S4 IL1B LMOD3 SOCS3 CD1D NALF1 CSTA NBPF12 KCNS3 CEBPZOS CXCL1 FGF13 POU2AF2 PTGS2 CTSK SPAG4 TLR2 EVI2A SLC1A3 MGLL CAMK2N2 C2orf72 SOD2 HLA-DRB5 OR2B11 TPD52L1 SOCS2 KIF19 PAOX CHRD SNRPD3 MALRD1 INSL5 SPMIP6 NME5 GSTM4 RFX8 SLC25A36 ARHGEF26 COL13A1 ZNF575 KCNC3 AHCTF1 PAX6 ZC2HC1A PLAAT5 GUF1 ADRA1B PCOLCE2 GCSAML PCSK1 KALRN NUTM2D FOSL1 FAM78A ASPM SLC7A11 IRGM VWA5A FAM234A SEBOX LRRC38 TMCC2 SLC22A23 PLS1 IL4I1 TAF1L SERPINA12 RGPD6 SCG2 SUN1 SH3BP5L GADD45G KLF7 TCAF2 SERPING1 MAPK8IP3 MELTF QPRT SLC9A5 SSX3 JAG1 GREM1 H1-4 ICAM5 LHFPL4 NEFH RAET1E AIM2 HOXA6 PAQR5 PCDHA1 TMEFF2 MAP3K8 VKORC1 TESC GSK3B PCDHB6 DLG1 C3orf80 PIGZ TMEM217 DOCK7 UGGT1 RHEBL1 PCSK9 SPOCD1 TSSK3 BMF SLC17A3 ZNF441 RERG ZFYVE28 DENND1B EGLN1 FGD4 HOPX TRIP12 USP47 H1-2 THNSL2 CCN5 PROB1 SGO2 C11orf87 SLC41A1 KAZALD1 PPARG FOXS1 SEC31B CENATAC SPEN FAM170A RADX C1orf35 TLX2 CFI GCA NWD1 RGS16 PUS7L DDB2 SLC7A8 CEMIP MAK TUBA4A FMOD PODXL PIM1 FGF5 ZNF316 STC1 ITGB1 CFAP161 FANCE CPN1 NEK10 PEG10 MT-ND4L HTR3C TAS2R13 ELOVL7 DLX5 TAF7L SELENOP TRIM46 CLU MAGEA2B CPA4 ALDH1L1 ARHGAP20 HBA2 EIF4E2 GGACT BOD1L1 ADAD1 FANK1 HS3ST1 PARP4 JAKMIP2 CEACAM18 MLKL WFDC9 ZNF407 SDC1 ST8SIA4 NFKBIZ BLTP3A NSDHL SYT14 ARAP2 MBD5 SLC12A3 LMO2 KIF20B LYPD1 PELI2 NAALADL2 CD274 FBXO36 MAT1A GABARAP ZNF814 ERBB3 NHLRC4 GRIK2 WDR90 ZNF461 ADIRF NAALAD2 ID3 CTNNAL1 ZNF285 GPR162 CFAP263 HSPA2 ADGRF5 CFAP58 CADM3 SYT1 JUNB EPSTI1 ZNF718 SDHA MTSS1 BSN SACK1A HTR2C SAMSN1 LBP PRDM8 MAN1C1 SLC22A2 RNASE6 RIPPLY3 POLG2 E2F7 FGF7 COMTD1 UCK2 MED18 PDE10A ZNF518B RILP TOX2 SLC22A15 RAB3IP PMF1-BGLAP ZNF350 TRIM77 IHO1 CD74 PKD1 GFOD1 RYR2 SLC16A3 ADGRA3 CNOT12 PTGFR PLP1 SLC16A10 DSEL CEMIP2 SELENOM SNTG1 PIKFYVE DENND2A ULBP1 MLPH VASP HSD17B7 SRSF6 FRMD3 LEPR MEF2C RRBP1 RAB11FIP1 SF1 EIF2AK2 CNN1 CHI3L1 PTPRE BCL10 H1-3 LRRC17 FSHR ADAMTSL3 ADARB2 GLOD5 KCTD3 STON2 SUCO IARS1 VSX1 LINGO2 HUWE1 ANKDD1B FRMD5 PCDHB16 HSPA6 FCRL5 BCAS3 KHDC1 CACHD1 CIB2 CELF2 SYN1 SERPINI1 PCDH11X ANKRD36 PCK2 HLA-DMA STK26 KCNN2 PON3 DCN SERPINB3 CA9 OR51G1 SPEF2 MDM4 AADACL3 GSTCD COL8A2 GAS6 AUTS2 ABCB10 SIPA1L2 PANX2 CAMK1D PALM TES LRRIQ1 NPSR1 OR2T10 NTN4 RRAD BMP4 SV2B LAPTM5 ZFP28 RIMS1 PAWR SLC36A3 NOL4 HNRNPA2B1 SMC5 RTL5 MRPL23 TRMT9B ANKRD35 RTN4RL1 SLC19A3 BMAL2 EBF3 SRGAP2 EZR CCDC181 LSS CARD16 HACD1 MPC2 AQP1 STK32C MIA2 CEP83 ZNF692 FSTL3 CHML TRAF1 SLC26A1 TTYH1 MAP6 CXCL2 SHC2 PERM1 GPATCH11 FASN ARHGDIB MPP3 PLXDC2 PRKCH CXCL3 SLCO5A1 ANLN CAV3 SFRP2 ASNS UGT2B7 ABITRAM BHLHE40 TCF23 ENAH TOR4A PBOV1 FAR1 SERPINA10 OLFML1 VWDE POLR3G CELF5 GABRE PAQR6 AMTN ZNF25 P2RX1 PCDH18 MFAP2 FGF12 STARD13 MSI2 MIXL1 NPLOC4 ACAP1 ZNF284 FBXW12 PRR13 IGFBP2 CD24 EPHX3 NDRG4 CBX2 CENPF RECQL CRYBG3 HLA-DRB1 TMEM71 LARGE2 CRADD MCEMP1 IL1RAPL2 KIAA1549L KIF23 TRABD2B PROSER2 RASSF5 FAM181B CCDC148 EYA2 TRAF2 FANCD2 FGR IGFBP3 HIP1R BEND5 BNIP3 ANKRD36B GOLGA8R KBTBD4 FNDC1 B3GALT6 MMP14 GRM4 FAM24B FLVCR1 FSD1 PCDHB9 COX8C CARNMT1 RGMA SNAI1 MEI1 GLS TNFRSF10C SPATS2 SPRY1 HLA-DMB SLC25A27 TIMP4 PDK4 ZFAND4 TSPAN5 ADAM33 STARD10 CCDC85C ZIK1 TMEM97 FRMPD4 JAKMIP3 ATP2B4 CPXM2 ABCA6 TGFB2 SLCO1B3 H4C9 ELK1 DOCK5 FGF1 KIAA1755 RASA4 MAL PCDHA5 SLC6A17 DPF3 TMIGD3 FGFRL1 PXYLP1 SHLD1 TP53INP2 OFD1 C1orf210 EPHA4 SPOCK2 KCNA3 ATAD3C NHLH2 POGLUT3 GRIN3B ZDHHC23 NOTCH4 NET1 ENOX1 CDS1 PLCB3 CHTF18 SRRM2 UCP3 SH2D5 IGSF9 TMEM8B B3GALNT2 COL24A1 ADGRA2 CNIH4 NFATC1 MCAM PPP1R35 LGALS9 ITGB3 SERP2 BRK1 PGAP1 SLC2A13 SPON2 FSCN3 PARP11 TBL1Y PDE2A TCEA1 ZC3H11A MYRFL SGCD KRTAP29-1 OR8G5 CCR1 TTC9C ATRNL1 ACVRL1 ETV7 MYO5C SEL1L3 TFPI SCN8A SLC22A14 ZNF236 UBASH3B SCG5 IFI6 CNIH3 CCNJL LDAF1 TLK2 PAPLN CCL3 PSKH2 PSIP1 ZBTB18 PYGL OR5H1 ASB18 NIPAL4 ZNF541 SPAG16 NKD1 PDLIM3 PGM2L1 LRRC69 THEMIS2 NKX3-2 ATOH8 CTSC BMERB1 NMB FIRRM DPYSL3 CGAS NEK2 MXD4 FRMD4A EFCC1 CNTN5 SMO LOC100653133 KRT18 PBX1 PACRGL PLAC9 RPS6KL1 DNMBP HSD17B2 ST8SIA1 IFI27 TMSB15A ZNF774 HAO1 LRP8 PFKFB2 SMC1A MMP1 IKBIP AFF2 MS4A5 PTPN14 RAG1 ZNF256 PLK5 ZBED8L TNIP2 KDM2B KRTAP10-2 HLA-DRB4 PLAAT2 CYP7A1 ERCC6 URAD GDA PHACTR1 PLOD2 MOBP NNMT TP53AIP1 TEX101 ORC2 CSH2 MX1 SLC16A12 COL8A1 DMRT1 CC2D2A TRMT13 GOLGA8A TBC1D3C MAPDA CDX1 TAFA2 ABLIM3 ZNF280D CDKN1C GPNMB STYK1 ABCC3 SMAD6 NRIP3 ADRB2 CRISPLD1 CAPZA2 LPP OBP2B ITM2C FGL1 SLC1A5 PRKCZ C17orf100 ISG15 FOXG1 RMDN2 GDF5 RBAK CTSF ZRSR2 MSH5 ID2 PPL RDM1 IFIT1 DRC3 TRAF4 LRMDA LAT2 FXYD2 GALNT14 RAB43 KLK10 NFASC HAS1 SFRP1 TTC16 WDR3 MKI67 RARRES2 PRR27 CCDC69 ITLN2 PABIR2 ALS2 IRF7 OR5P2 RGCC LNPEP TRIM67 ACSS2 CDC42EP3 MPV17L SOHLH2 SLC2A1 CHST1 PPIL4 P2RY6 SYT7 PIK3R3 SPIRE1 HSPB7 MORN3 IL10RA PCLO MGMT CPE DRC11 CEP85L VAC14 FPR3 ZNF746 YPEL3 EGR2 HSD11B1 C1RL SLC25A19 PCGF3 CDV3 ASCC3 OR10G9 PIAS4 GGTLC2 SSX4B MAP1LC3A SMAD2 DHRS3 CALN1 PDZRN3 TCF7 PDE4DIP MPPED2 PABPC1L GRM8 FPR2 CELA1 CEP68 ANXA2 OPN1SW LAP3 DPP4 PFKP EWSR1 HPDL TMEM171 PAX4 FOXD1 PSMD9 RAB3GAP1 ETS2 LPCAT2 HIC1 METRN HHIP MX2 PLCD4 HIVEP3 DNAI4 ATP5F1E ZNF292 PLGLB1 CTSA EN1 KRT34 MAP1LC3C FRYL ACTA2 MYH10 SQLE KIAA1671 C1R ANKRD33B JARID2 SLC15A1 NF1 ACOX2 CYB5R5 RNF157 DMKN CFAP74 ITGA7 ZNF750 HMGCR PLB1 BATF MAP2K6 SLC9A7 GJA1 CAPG RNF168 ABL2 SOX10 MTHFD2 AGO2 AMIGO2 SECTM1 FGFR1 SRGAP2B ITGB1BP1 VEGFC CCT6B JAML DACT1 CELSR1 PPP4R4 SSTR1 ERP27 FJX1 TPM3 NBR1 CDH4 SLC12A7 TMEM65 SLC1A4 TSNAX RBFOX1 ITGB8 ZSCAN30 DUSP8 KLHL24 CAMSAP2 ESPNL C1QTNF2 HES7 VSX2 IGDCC3 PPIH MGST2 KLF6 TPK1 DIO2 SELPLG POGZ ITGA4 SP140 TRIB3 RCAN3 MEX3D UPF2 ADRA2A CHD6 KCNH4 PRKACG VSTM2L DLK2 CLSTN2 CFAP97D1 AKT3 ZNF705G ANKS4B NCF2 ELF1 TK1 RNASET2 RXRG EBP FCRL2 TMEM132B MRM1 CCDC102B SEC14L2 CYP4Z1 ADAMTSL1 TDP1 TNFAIP8 TRIM11 AWAT2 FOXRED2 DTL SNAP25 PHGDH KDM5B FTCDNL1 RAB4A OR12D2 KBTBD8 NLRP14 HES6 MYBL1 ARCN1 TFPI2 GJB7 HMGCS1 XK MYBPH BRINP3 PDZD8 TRAF5 PPP1R26 SYPL2 NOTUM OR8U1 BCL2L11 FRMPD3 TGM2 LRRC71 PALM3 EXOC8 TNRC6C SERPINB5 WHAMM RGL1 LOXL4 MOXD1 MT1E RHPN2 ACBD5 NUP205 MYPN BST2 PVR SNCAIP TAS2R16 KNTC1 C1QTNF6 TSPYL5 AP1S2 PLXDC1 RUMY4 TGM3 PTGDS FGF22 KCNG3 MYO1F HOXA10 ZNF728 SIX3 AHRR ALKBH8 ALK CITED2 HMCN1 IGFBP5 MYOF SERPINB4 FRRS1 MOSPD1 PUM2 NIPA1 ESM1 TEDC1 STS EDNRB TMEM25 AIG1 IL16 DIRAS1 UTRN JAM3 TAS2R14 LTC4S S1PR3 SLCO1B1 EPN1 CD46 ZNF43 AKNA KIAA1549 PPARGC1B WNT3 LRP11 ENO3 CA2 HNRNPU MIEF2 SAPCD1 RGS20 DUSP1 KRT19 SLC7A1 TENM4 ABCB4 COL25A1
